Paper: PMC12537911
Source: Rummagene, which extracts columns of genes from supplementary tables. Genes are given as human symbols even where the study used another organism, and not in the table's order.

Column: 41467_2025_64107_MOESM4_ESM.xlsx-Human_genes-Unnamed_1
Genes (19): AP3B1 APOBEC3H BEND4 CCR7 CD160 CENPA DDIT4 DDX39B GXYLT1 HMGN1 HSPE1 LIMD2 NDUFC2 PTCH1 PTPRCAP SRGAP3 TCF7 VAMP8 ZC3H12D
